Paper: PMC6414463
Source: Rummagene, which extracts columns of genes from supplementary tables. Genes are given as human symbols even where the study used another organism, and not in the table's order.

Column: Data_Sheet_1.docx-1-Gene
Caption: A summary of the animal protocol is illustrated in **Supplementary Figure S1**  Click here for additional data file
Genes (16): ADGRE1, CCL2, CD36, IL6, IRS2, LPL, PNPLA2, PPARG, RYR2, TBP, TCF7L2, TNF, TRPV1, UCP1, VEGFA, YWHAZ

Column: fphys-10-00209.nxml--Gene
Caption: There were few differences in gene expression between groups in omental fat (**Table 4**)  Omental adipose tissue gene expression measurements of genes of thermogenic, energy regulatory, fat transport, and immune response pathways of females before and during pregnancy, when kept at either a cool temperature (20°C) or thermoneutrality (27°C), and fed a low (L) or high (H) fat and sucrose dietThermogenesisB3ARRYR2LEPTINTRPV1VEGFASERCA2BVDACInsulin sensitivity and energy sensingIRS1IRS2Fat transportFATP4FABP4Immune responseEMR1TNFIL6MCP1
Genes (11): ADGRE1, CCL2, FABP4, IL6, IRS1, IRS2, RYR2, SLC27A4, TNF, TRPV1, VEGFA
